Paper: PMC4055073
Source: Rummagene, which extracts columns of genes from supplementary tables. Genes are given as human symbols even where the study used another organism, and not in the table's order.

Column: BMRI2014-965403.nxml--Ionization_technique
Caption: of different MS based analytical techniques applied to OGSR analysis can be seen in **Table 3**  Summary of MS techniques applied to the analysis of different organic compounds found in GSRCIDESIESIEIESI (Q), CI (QIT)APCIESI, APCILEISIMS
Genes (4): DESI2, NDUFB6, PI3, SERPINB1
